Paper: PMC6097700
Source: Rummagene, which extracts columns of genes from supplementary tables. Genes are given as human symbols even where the study used another organism, and not in the table's order.

Column: pgen.1007515.s011.xlsx-S5_Table-S5_Table_MAGMA_gene-analysis_P-values_for_genes_surviving_Bonferroni_correction_in_SZ_and_EA
Caption: **S5 Table**  MAGMA gene-analysis P-values for genes surviving Bonferroni correction in SZ and EA.(XLSX)  Click here for additional data file
Genes (5): BCL11B, CLU, GATAD2A, SLC32A1, ZDHHC2

Column: pgen.1007515.s011.xlsx-S5_Table-Unnamed_3
Caption: **S5 Table**  MAGMA gene-analysis P-values for genes surviving Bonferroni correction in SZ and EA.(XLSX)  Click here for additional data file
Genes (6): DCC, FOXP2, GATAD2A, MEF2C, SEMA6D, TBR1

Column: pgen.1007515.s011.xlsx-S5_Table-Unnamed_6
Caption: **S5 Table**  MAGMA gene-analysis P-values for genes surviving Bonferroni correction in SZ and EA.(XLSX)  Click here for additional data file
Genes (16): AFF3, ATF7IP, ATXN1, DENND1B, EXOC4, FOXP2, GLCCI1, KCNN2, KLF9, LUZP2, MEF2C, NEGR1, NFIB, OLFM4, RABEP2, RILPL2

Column: pgen.1007515.s011.xlsx-S5_Table-Unnamed_9
Caption: **S5 Table**  MAGMA gene-analysis P-values for genes surviving Bonferroni correction in SZ and EA.(XLSX)  Click here for additional data file
Genes (65): ARTN, ATXN1, ATXN2L, BACE2, BBX, BCL11A, BSN, CACNA1I, CAMK1D, CCM2, CDC14B, CELSR3, CEP57, CHST10, DAG1, DALRD3, ELOVL7, ERCC8, EXD2, FAM120A, FAM184A, FAM76B, GATAD2A, GLCCI1, GNAI2, GPT, HABP4, HAUS4, IKZF4, KCNIP2, KLF9, KMT5A, LRRC24, MAML3, MCM9, MEPCE, MTHFD1, NACC1, NCKIPSD, NDE1, NDUFAF2, NDUFAF3, NFKB2, NRBF2, NYAP1, OGA, PLCL2, RCOR3, RGS12, SBNO1, SDCCAG8, SEMA6D, SERGEF, SH2B1, SLC33A2, SMIM15, SPRED2, STK24, TRAF5, TRMT1, TSC22D4, USP19, WNT3, ZBTB1, ZCWPW1

Column: pgen.1007515.s007.xlsx-S1_Table-S1_Table_SATB2_NuRD_gene-set_list
Caption: by murine Satb2 at different stages of development. The first gene-set contains 127 genes (**S1 Table**)  SATB2+NuRD gene-set list.(XLSX)  Click here for additional data file
Genes (124): ADNP2, ALCAM, APBA1, ATF4, ATP1A1, AUTS2, BCL11B, BCL6, BHLHE22, BHLHE40, CACNA2D1, CADM1, CDH10, CDH11, CDH13, CDH6, CDH7, CHD3, CHD4, CHRNA4, CLU, CNTN6, CPNE2, CRTAC1, CRYM, CUX1, CUX2, CYP26B1, DCC, DKK3, DNER, DOC2B, DTX4, EFNB2, EFNB3, EPHA4, EPHA5, EPHA7, EPHB1, EPHB6, FEZF2, FOSL2, FOXP2, GATAD2A, GATAD2B, GDA, GLRA2, GLS, GRB14, GRIA3, GRIK2, GRIN3A, GRM2, GRM3, GRM5, HDAC1, HDAC2, HIVEP2, KCNAB1, KCTD12, KIT, LDB2, LHX2, LIX1, LMO4, LRRTM1, LYPD1, MBD2, MBD3, MDGA1, MEF2C, MGST3, MTA1, MTA2, MTA3, MYC, NECTIN3, NFE2L3, NFIA, NPY, NR4A3, NRP1, NTNG1, NTNG2, OTX1, PCDH8, PDZD2, PEX5L, PLXND1, PPP1R1B, PTN, PTP4A1, PTPRU, RBBP4, RBBP7, RELN, ROBO1, RORB, S100A10, SATB2, SCG2, SEMA3C, SEMA6D, SEMA7A, SFRP2, SKI, SLC16A2, SLC32A1, SLIT3, SOX5, SSTR2, TBR1, TENM1, TGFBR1, TLE4, TMED3, TMEM163, TOX, TRPC4, UNC5C, VAT1L, WNT7B, ZDHHC2, ZNF462

Column: pgen.1007515.s010.xlsx-S4_Table-S4_Table_Overlap_between_three_SATB2_gene-sets
Caption: common to all three gene-sets. Gene symbols from each overlapping category are listed in **S4 Table**  Overlap between three SATB2 gene-sets.(XLSX)  Click here for additional data file
Genes (7): CACNA2D1, MYC, PTPRU, RELN, SKI, TOX, UNC5C

Column: pgen.1007515.s010.xlsx-S4_Table-Unnamed_1
Caption: common to all three gene-sets. Gene symbols from each overlapping category are listed in **S4 Table**  Overlap between three SATB2 gene-sets.(XLSX)  Click here for additional data file
Genes (22): ALCAM, CDH10, CDH7, DKK3, EPHA5, EPHB1, FOXP2, GRM5, LDB2, LIX1, LRRTM1, MEF2C, MTA2, NFE2L3, NFIA, NRP1, NTNG1, PCDH8, PTN, ROBO1, SOX5, ZNF462

Column: pgen.1007515.s010.xlsx-S4_Table-Unnamed_2
Caption: common to all three gene-sets. Gene symbols from each overlapping category are listed in **S4 Table**  Overlap between three SATB2 gene-sets.(XLSX)  Click here for additional data file
Genes (39): ADNP2, ATF4, BCL11B, BCL6, BHLHE40, CDH13, CHD4, CHRNA4, CRTAC1, CRYM, DNER, DTX4, EFNB3, GATAD2A, GDA, GLS, GRB14, GRIK2, GRIN3A, KIT, LHX2, LMO4, MDGA1, NPY, OTX1, PLXNA4, RBBP4, RBBP7, S100A10, SEMA6D, SFRP2, SLC16A2, SLIT3, SSTR2, TGFBR1, TLE4, TMEM163, WNT7B, ZDHHC2

Column: pgen.1007515.s010.xlsx-S4_Table-Unnamed_3
Caption: common to all three gene-sets. Gene symbols from each overlapping category are listed in **S4 Table**  Overlap between three SATB2 gene-sets.(XLSX)  Click here for additional data file
Genes (193): ABHD17B, ABHD2, ADK, ALK, ALOXE3, ARHGEF4, ARID1A, ARID1B, ARL6IP6, ASCL1, ATXN1, B3GAT1, BCL2L11, BCLAF1, BRMS1, BRSK2, BTG1, C11orf71, C11orf87, C1QL3, CA8, CAMK2D, CARTPT, CCSER1, CDH8, CDK5RAP3, CEP128, CHD9, CHMP2A, CLEC14A, CMC1, COMMD3-BMI1, COPZ2, CRTC3, CRY1, CRYGD, CSMD1, CSNK1G3, CTNNB1, CTTN, DAZL, DCLRE1A, DDX10, DEAF1, DEGS1, DENND1A, DOK5, ECRG4, EEA1, ENC1, EOMES, ERLIN2, EXTL3, FADD, FAM107B, FAM174B, FANCF, FARS2, FBXL19, FBXW7, FGFR2, FIGN, FREM2, FUT9, FYN, FZD8, GAD1, GADD45G, GFRA1, GLCCI1, GNA14, GREM2, GRHPR, GRID1, HEG1, HES1, HMGA2, IL12A, INPP5F, INSM1, IRX4, ISL1, ITGB1, ITPRID2, JAZF1, KAT6B, KCNK2, KCTD3, KHDRBS2, KIAA1549L, KLF3, KLF9, LGR4, LLPH, LMX1A, LRRC7, LRRC9, LYPD6, MAGI3, MAP1B, MAPKAP1, MCPH1, MEIS2, MND1, MSI2, NCK2, NEUROG2, NHLRC2, NINL, NR2C1, NR2E1, NR2F2, NRP2, OMA1, PABPC1, PACRG, PAG1, PAM, PANK2, PARD3B, PBX3, PCSK5, PDE12, PDZRN3, PEX2, PHYHIPL, PLK2, PPIP5K2, PRKCA, PRP4K, PTPRT, QRFPR, RALGPS1, RBFOX2, RCOR1, RFTN1, RGS7, RNF26, RPS29, RSBN1, S1PR1, SALL3, SCAF11, SERTAD2, SETBP1, SETD1A, SH3RF3, SHANK2, SHISA2, SLAIN1, SLC12A8, SLC30A10, SLC35F1, SLC38A1, SNCAIP, SP3, SP4, SPAG9, SPECC1, SPTSSA, ST3GAL4, SULF2, TADA1, TBC1D1, TBC1D9B, TCERG1L, TCF12, TENM4, TEX29, TIAM2, TMEM108, TMEM260, TMEM80, TNS1, TOX3, TPRA1, TRAF1, TRIM2, TSLIG3A, TUBA1A, U2AF2, UBE2M, UFL1, UNC5D, UNKL, USP24, VPS13A, WAC, WT1, YIPF6, ZNF518A, ZNF703, ZNF704

Column: pgen.1007515.s008.xlsx-S2_Table-S2_Table_SATB2_Cort_gene-set_list
Caption: and potentially regulated by SATB2 during cortical development. This second gene-set is called SATB2_Cort (**S2 Table**)  SATB2_Cort gene-set list.(XLSX)  Click here for additional data file
Genes (752): AANAT, AASDH, ABHD17B, ABHD2, ABTB2, ACAA2, ACIN1, ACKR3, ACO1, ACTBL2, ADAM15, ADAMTS18, ADAMTS6, ADCK1, ADK, ADTRP, AFF3, AGA, AGBL1, AIP, AK8, AKAP10, AKAP7, ALCAM, ALK, ALOXE3, ALPK1, AMER3, ANGPTL2, ANK2, ANKRD6, ANO1, ANO6, ANXA5, ARFGAP2, ARG1, ARGLU1, ARHGAP17, ARHGEF4, ARID1A, ARID1B, ARL15, ARL3, ARL6IP6, ARRDC4, ASCL1, ASTN2, ATAD2, ATE1, ATF7, ATF7IP, ATG13, ATP5MG, ATP5MGL, ATP8A2, ATP8B1, ATPSCKMT, ATRNL1, ATXN1, ATXN10, B3GAT1, B4GAT1, BAHCC1, BCAT1, BCL2L11, BCLAF1, BLM, BMI1, BMPER, BMPR1A, BMPR1B, BRMS1, BRPF1, BRSK2, BTBD17, BTBD3, BTG1, C11orf71, C11orf87, C11orf91, C14orf119, C1QL3, C1QTNF6, C1orf198, C1orf87, C5, C6orf118, CA8, CABIN1, CACHD1, CACNA2D1, CACNG5, CADM2, CAMK1G, CAMK2D, CAPN6, CAPN9, CARTPT, CASD1, CASTOR2, CCDC34, CCDC50, CCN6, CCNG2, CCNH, CCSER1, CD180, CD24, CDC27, CDCA7, CDCA7L, CDH10, CDH7, CDH8, CDIN1, CDK17, CDK5RAP3, CDKAL1, CELF2, CELF4, CEMIP2, CENPC, CENPU, CEP128, CEP15, CEP350, CEP44, CERS5, CGNL1, CHCHD3, CHD2, CHD9, CHIC2, CHMP2A, CHRM2, CIBAR1, CIRSR, CLDN20, CLEC14A, CLIP2, CLIP4, CMC1, CNTN5, CNTNAP4, COL4A3, COMMD3, COMMD3-BMI1, COPS8, COPZ2, CPB2, CPE, CPN2, CRACD, CRB1, CRB2, CREB1, CREB5, CRTC3, CRY1, CRYGD, CS, CSMD1, CSNK1G1, CSNK1G3, CST1, CST2, CST4, CST5, CSTPP1, CTBP2, CTNNB1, CTSC, CTTN, CXADR, CYP2J2, CYRIA, DAZL, DCAF8, DCBLD1, DCLRE1A, DCX, DDR1, DDX10, DEAF1, DEF8, DEGS1, DENND1A, DENND1B, DIAPH3, DIO2, DIRAS2, DKK3, DLGAP1, DLX6, DNAAF6, DNAH11, DNAJC18, DNAJC19, DNAJC24, DNAJC5B, DOK5, DPYD, DTD2, DYNLT5, E2F7, EBAG9, ECRG4, EDNRB, EEA1, EEF1B2, EFNB2, EGLN3, EIF4G3, EIPR1, ELAVL2, ELK3, ELOVL5, ENC1, ENTPD2, EOMES, EPCIP, EPHA3, EPHA5, EPHB1, ERCC4, ERLIN2, ESCO1, ESR2, ETNK1, ETV6, EXOC4, EXTL3, EZR, FABP7, FADD, FAM107B, FAM110B, FAM13C, FAM174B, FAM184B, FAM50B, FAM53B, FANCF, FARS2, FAT3, FBXL19, FBXL7, FBXO8, FBXW7, FEZ1, FGD6, FGFR2, FGGY, FIGN, FKBPL, FNIP2, FOXP1, FOXP2, FREM2, FRMD4A, FRY, FUT9, FYN, FZD8, G2E3, GAD1, GADD45G, GALC, GALNT7, GALNTL6, GAPVD1, GAREM1, GATB, GCLC, GDPD5, GFRA1, GLCCI1, GLRX3, GMPR, GNA11, GNA14, GOPC, GPAT3, GPM6B, GPR142, GPR151, GPR39, GPSM3, GRAMD2B, GREB1L, GREM1, GREM2, GRHPR, GRIA1, GRID1, GRM5, GSK3B, GTF2A1, GTF3C4, H2AB1, H2AB2, H2AB3, H4C14, H4C4, H4C6, HABP2, HACE1, HAPLN1, HARBI1, HAS2, HDAC9, HDGFL1, HEG1, HEMK2, HES1, HGF, HMCN1, HMGA2, HMGN3, HOOK1, ID2, IL12A, IMPA1, IMPACT, INHBA, INO80, INPP5F, INSC, INSM1, INTU, IQCJ-SCHIP1, IRX2, IRX4, ISL1, ITGA1, ITGB1, ITPRID1, ITPRID2, IVNS1ABP, JAZF1, JUN, KAT6B, KCNH7, KCNJ2, KCNK2, KCNN2, KCTD3, KDM3A, KDM4C, KDM7A, KHDRBS2, KIAA0040, KIAA1549L, KIDINS220, KIF16B, KIRREL3, KIZ, KLF18, KLF3, KLF6, KLF7, KLF9, KMT2A, KMT5C, LCP1, LDB2, LGR4, LHPP, LIMA1, LINGO2, LIPG, LIPI, LIX1, LLPH, LMX1A, LNPEP, LNX1, LRGUK, LRRC40, LRRC4C, LRRC7, LRRC9, LRRN3, LRRTM1, LUZP2, LYPD6, LYPD6B, LYPLAL1, MAGI3, MALT1, MAP1B, MAP2, MAPKAP1, MARCKS, MARK2, MAT2B, MATN1, MBOAT7, MCMBP, MCPH1, MDFIC, MED28, MEF2C, MEGF9, MEIS2, MEP1B, MFF, MFGE8, MGMT, MIDN, MLC1, MLLT3, MMRN1, MMS22L, MND1, MOV10L1, MPDZ, MPPED2, MSI2, MTA2, MTNR1B, MVB12B, MYC, MYL4, MYO16, MYORG, MYT1L, MYZAP, NALCN, NARS2, NAT10, NAV3, NCK2, NDUFS1, NEBL, NEDD1, NEDD4L, NEGR1, NEIL3, NEK6, NEK7, NEUROD1, NEUROG2, NFE2L3, NFIA, NFIB, NHLRC2, NINL, NKX6-1, NMU, NMUR2, NNMT, NOX3, NPHP3, NPSR1, NR2C1, NR2E1, NR2E3, NR2F2, NR5A2, NRN1, NRP1, NRP2, NRSN1, NRXN3, NSMAF, NTNG1, NUDT2, NUDT7, NUF2, NUFIP1, OLFM4, OMA1, OPCML, OTX2, PABPC1, PABPC3, PACRG, PAG1, PALLD, PALMD, PAM, PANK2, PANX1, PARD3B, PAX6, PBX1, PBX3, PCDH18, PCDH8, PCDH9, PCSK5, PDCL2, PDE12, PDE4B, PDLIM3, PDZRN3, PEA15, PEX2, PGK1, PGPEP1L, PHIP, PHTF1, PHYHIPL, PIGY, PIK3R1, PIK3R2, PIPOX, PITPNB, PITRM1, PKNOX2, PLCB1, PLCB4, PLK2, PLN, PLS1, PLXNA2, PMPCB, POC5, POU2F1, PPIP5K2, PPM1L, PPP1R17, PPP1R18, PPP1R37, PPP1R3A, PPP2R2B, PRCP, PRDM1, PREP, PREX1, PRIM2, PRKCA, PRKD1, PROS1, PRP4K, PRPF19, PSMB7, PTBP2, PTER, PTN, PTPRG, PTPRK, PTPRS, PTPRT, PTPRU, QKI, QRFPR, RABEP2, RAD51B, RALGAPA2, RALGPS1, RAPGEF2, RBFOX1, RBFOX2, RCN1, RCOR1, RDH14, REG1A, REG1B, REG3A, REG3G, RELN, REV1, RFK, RFTN1, RFX3, RGS7, RILPL2, RNASEH2B, RNF180, RNF26, ROBO1, ROBO2, RPL14, RPL28, RPL38, RPL41, RPRM, RPS29, RRAGD, RSBN1, RTTN, RXFP2, S1PR1, SALL3, SASH1, SCAF11, SCG5, SCRN3, SDK2, SEC23A, SEL1L, SEMA3A, SEMA3E, SERTAD2, SETBP1, SETD1A, SFRP1, SFSWAP, SFXN2, SGCE, SGIP1, SH3RF3, SHANK2, SHISA2, SHOX2, SIVA1, SKI, SLAIN1, SLAMF6, SLC12A8, SLC15A2, SLC17A6, SLC1A4, SLC24A2, SLC26A5, SLC30A10, SLC35F1, SLC35F5, SLC37A3, SLC38A1, SLC4A3, SLC7A11, SMIM30, SNCAIP, SNRNP35, SNTB1, SNX12, SNX2, SNX3, SOCS6, SORBS2, SOX2, SOX4, SOX5, SOX6, SP3, SP4, SP8, SPAG9, SPATA24, SPATS2, SPECC1, SPRY2, SPTLC3, SPTSSA, SREBF1, ST3GAL1, ST3GAL4, STAT3, STAT5A, STPG2, SULF2, SUSD2, SV2C, SYBU, SYNE2, SYT11, SYTL3, TADA1, TAPT1, TAS2R1, TBC1D1, TBC1D4, TBC1D9B, TCERG1L, TCF12, TCF7L2, TENM4, TEX29, TEX35, TEX36, TFB1M, TGIF1, THEMIS, THSD4, TIAM2, TLE1, TLL1, TLR1, TMEM108, TMEM132B, TMEM161B, TMEM182, TMEM238, TMEM260, TMEM38B, TMEM80, TMPO, TMTC4, TNP1, TNR, TNS1, TOM1L2, TOX, TOX3, TPD52, TPRA1, TRAF1, TRIM2, TRIM32, TRIO, TRIP4, TRPC1, TRPM3, TSEN34, TSHR, TSLIG3A, TTC28, TUBA1A, U2AF2, UBE2M, UBE2U, UBTD2, UBXN2B, UFL1, UNC5C, UNC5D, UNKL, USP24, USP25, USP47, USP6NL, VANGL2, VAV3, VCAN, VEPH1, VGLL3, VPS13A, VPS13D, WAC, WDFY2, WDR11, WRN, WT1, YIPF5, YIPF6, ZBTB10, ZC3H4, ZCCHC7, ZFP36L1, ZHX3, ZMAT4, ZNF143, ZNF462, ZNF518A, ZNF532, ZNF608, ZNF703, ZNF704, ZSCAN2

Column: pgen.1007515.s012.xlsx-S6_Table-S6_Table_Full_gene_names_their_known_biology_and_associated_phenotypes_for_associated_genes_from_the_SATB2_NuRD_and_SATB2_Cort_gene-sets
Caption: and SATB2_Cort, full gene names, their known biology and associated phenotypes are listed in **S6 Table**  Full gene names, their known biology and associated phenotypes for associated genes from the SATB2_NuRD and SATB2_Cort gene-sets.(XLSX)  Click here for additional data file
Genes (23): AFF3, ATF7IP, ATXN1, BCL11B, CLU, DCC, DENND1B, EXOC4, FOXP2, GATAD2A, GLCCI1, KCNN2, KLF9, LUZP2, MEF2C, NEGR1, NFIB, OLFM4, RABEP2, RILPL2, SEMA6D, TBR1, ZDHHC2
